Paper: PMC6107967 (part 3 of 3)
Gene lists read by software from the paper's tables and supplementary files (Rummagene). Names were converted to human gene symbols, whatever the organism studied; row order is not kept.

Column: 12864_2018_5016_MOESM1_ESM.xlsx-Table-S1d_enhancers_in_U2OSrep2-closest_gene
Genes (1050): FAM241A, PSD4, SCAPER, MAP3K14, ODR4, TFAM, CCDC122, VPS13A, TRDMT1, ITGB1, CEP20, UTRN, LIFR, XPNPEP1, SLC16A1, NBPF6, AMN1, FAM78B, PALM2AKAP2, TCIM, MRM1, ELAC2, TMEM231, PLAUR, ATP6V1H, CRISPLD1, MTA3, RMI2, ANKH, TTC23, FOXG1, SETD6, IPO7, KIF13B, TLR4, BBX, SCARB1, METTL14, MAP3K8, MGST3, PSAP, SIRT4, TAB2, CASK, RBMX, MDH2, LRFN4, SPRED2, CCDC71L, NUDT5, QSOX2, CD9, JADE1, CLIP2, HIF1AN, CAMK2G, NECTIN3, ZNF516, FOXN2, MYO1B, SLC38A6, POFUT3, TSC22D1, TMEM17, HUWE1, PPFIA1, ZNF629, TAF13, ID2, SEMA4B, KLF9, MAP2K3, ACKR3, CECR2, PTP4A3, CTDSP2, ANXA1, CALM2, HOXB2, BAIAP2L1, GUCA2A, PTP4A2, ARHGAP29, HOXB9, SMOC2, PROCR, MED30, THNSL2, CYP24A1, NEFL, TBL1XR1, ZSWIM6, SNX6, DDIT4, NBPF15, ATG14, XPO1, RBFOX2, MSN, CNEP1R1, ADGRL2, IRF2, TSN, MFGE8, TMEM18, IRS1, SOD2, TERF2IP, TIMCC, BHLHE41, ACSL3, CHM, HMGA1, STAG2, ZNF32, CXXC5, CNTRL, RAB21, DCBLD2, MTR, TMEM106A, CLIC4, RORA, CCNL1, PSIP1, RGPD4, LCTL, POLR1F, YIPF5, RPS14, ELOVL5, NKX2-2, CD44, RHOB, GATA3, ELOVL6, PPP1R14C, MMP2, PRR14, NF1, ALDH7A1, RAD23B, INPP5A, ITGA6, COPS8, STING1, THBS1, POTEG, ADGRL1, LIF, UACA, CPEB4, HPCAL1, CASD1, LLPH, PABIR2, LRIG3, ERF, METTL15, ETS1, ZNF532, PABPC3, KDM6A, HACD1, LRRC69, LPIN3, QKI, KLF5, PLK2, SFXN1, C16orf95, RDH10, TXNL1, NDRG1, MSMO1, EIF2AK1, FOSL2, GCLM, AZIN1, THNSL1, RYBP, SMAD2, NHSL3, FBXO45, DPH5, MFSD1, SHB, ZFAND2A, ZNF2, ERCC4, TNK2, BCOR, TRMT44, GPBP1, TRAM2, MAGEA4, VEGFC, N4BP1, SLC30A5, TMEM219, CYTH3, STAU1, CCDC50, HMG20A, SPARC, RAB10, GATAD1, WEE1, IGFBP7, HEY1, FLRT2, ARSA, SMIM13, ALG10B, NOTCH1, ANKEF1, CYRIB, AFF4, SNX18, HROB, EN1, PPFIBP1, CYTH1, INTS1, CDC42EP3, MKLN1, JAGN1, KDM4C, TRIO, CDNF, TFB1M, NCEH1, IGFBP5, ZNF213, ZBTB35, ZNF281, SPCS3, ZFPM2, GJB3, BOD1L1, TOP1, METAP1, VPS8, PGM2, FOXP4, ANXA5, VAMP7, DCBLD1, BCORL1, DRICH1, SP1, RASD2, KLHDC4, NSUN7, UBE2E2, PPHLN1, KLHL8, SLC67A2, PNPT1, TMEM123, PRKCA, NPAS2, RUNX1, MRPL48, TUT7, SLC1A4, THOC7, ZHX2, GJA1, HDAC11, DCAF4, B9D1, TBC1D23, ARL6, NEK7, SEC14L1, FJX1, DUSP5, BET1, C2orf68, VMA22, NEU3, ARID1A, KLF10, DDX43, YWHAG, BLTP1, ABHD13, JCAD, USP14, DHRS7B, RUNX2, XPA, TMEM94, ANKRD10, NET1, MBNL2, ENO1, KLF3, ANKRD33B, RPE, PCBD1, IL7R, PDP1, GNA12, ZNF76, BICRA, RMP64, WNT5A, IGF2BP1, HSD17B12, THAP12, CCND2, ZNF200, UBE2E1, ALDH1B1, TNFRSF1A, SLC6A6, DCTN6, RPIA, HPSE, GDE1, MTHFD2L, HNRNPA2B1, MSX2, ACTN1, KRT80, OSBP, AGFG1, ARL4C, PLD1, ZNF185, RIPK2, WWP1, NCOR2, EDN2, DNAJB9, PDE5A, GLCCI1, PTAR1, CDKN2AIP, CD47, MITF, TMEM135, JARID2, SSBP2, BHLHE40, ANKRD30BL, DEPDC1, FGF18, STAC, TAF4, CYP26B1, MSANTD3-TMEFF1, TMX1, METTL6, PLEKHO1, PTTG1, SAMTOR, BICDL1, ERI1, TLNRD1, FOXD1, PTPN1, NOG, GASK1B, ID1, GLS, MTAP, ANTXR2, LEO1, TGDS, CDK19, MCU, COL5A2, LCMT1, EEA1, C1D, PLXND1, TPM1, BMS1, FIS1, WDFY3, DUSP10, UBE3A, RHOBTB3, UBR2, ETV4, PIAS1, RNF19B, SH3GLB1, ZC3H13, ALDH18A1, ELFN2, PAM, ARSI, AATF, CAND1, DNAJC13, IRF2BP2, EXOC1, DST, GNL3L, CHIC2, ARSJ, FAM209A, CLN8, CHD6, LMNB2, INHBA, BNIP2, DNMT3B, FLYWCH2, THEM6, FANK1, CFAP418, SNX27, CDKN3, EPS15, TMEM51, ZNF713, PRAG1, INSIG1, PRKAR1A, BAMBI, AMIGO2, RBPJ, SOX4, RNMT, EPN2, SDHD, MRTFA, C1QL1, NUAK1, TRIM2, PISD, AXIN2, TMTC3, KPNA3, TFAP4, MEIS1, ARL2BP, CPPED1, SMARCAD1, KIRREL1, DENND4C, JAG1, KLF6, ZC3H12C, PITRM1, FLNB, SLC1A3, ATP6V1G1, GPC1, PAWR, TMEM200C, SUV39H1, NDUFS6, TMEM158, ARHGEF10, COL1A1, DNPEP, AP1S3, MMUT, AMOTL2, OPTN, CD2AP, HGSNAT, FGF2, STPG1, TRIM52, JPH3, SCAND3, NCOA3, AP5M1, PGRMC2, EDIL3, TRAK1, CHORDC1, CDC5L, KIAA0930, ACSF3, GNAI1, GLRX, SH3RF3, ZNF703, CTDP1, PEDS1-UBE2V1, SIKE1, MMADHC, ZNF608, CDCA7L, RAI14, RPL7, TRIM27, PDGFRA, CPSF6, F2RL1, SERTAD4, PTPDC1, ZNFX1, PIM1, MTG1, PITPNB, WASHC2A, TRIB2, CHMP2B, LMNA, MTCH1, PDGFA, IL6ST, ZFP36L2, RGS3, SNX5, AUTS2, KIF18A, TRAPPC9, ALG10, GCNT2, ASPH, PAQR3, STK35, RESF1, KRAS, MRPL14, KDM2B, BPNT2, ZNF343, FADD, ECHDC3, VTA1, PTPRU, TBPL1, SNX7, CPEB2, NDUFV2, APOL6, RREB1, CFAP144, NKD2, G2E3, CDCA7, CROCC, HAPSTR1, PMP22, TNRC6A, PLPP1, SDHC, EFR3A, MTPAP, PARN, MED14, HMGB1, METTL27, MED15, LRRFIP1, SLC44A1, CHRAC1, IRF2BPL, RPS23, CCNE1, DYNC2H1, TM4SF1, ZBTB5, ZNF217, OSBPL9, ST6GALNAC5, TSPYL5, RAB2A, ZFHX3, C11orf71, TGFBI, BNC2, SLC35A5, IFFO2, CTBP2, OGFRL1, EIPR1, RASA1, GLUD2, FAT1, SLC38A2, BDH1, FAM135A, SMOX, CBX7, TNS3, MDM4, BZW2, TMEM9, FBXL14, HS1BP3, YPEL2, ARID5B, RUMY2, NEMF, CENPQ, PML, DORIP1, LSM14A, EVA1A, STARD3, TRRAP, HDAC2, ADAM19, ARHGAP12, CREB3L1, WDR26, DAB2, ZBED11, ASPHD2, FZD2, TUBA1C, PLAU, SLC20A1, ZBTB10, BTN3A2, MOCS1, WTAP, ZNF337, HIBADH, VRK2, CLIP4, MGA, PIK3C2A, ANKRD1, DMRTA1, FOXK1, PIK3CB, CDYL2, NAXD, IFTAP, UGP2, TSPAN9, MAF, GUF1, CDK14, FBXO32, AOPEP, ANAPC1, OCIAD2, DUSP1, RALB, SLC39A10, ALCAM, GPR45, ZFP64, ACVR2A, ZFAND5, YWHAQ, PBX2, RNF144A, TPD52, ATF7IP, SEPTIN9, KPNA2, CNTNAP3B, SACS, TTC33, GNA13, MMD, PNMA2, ZNF33B, PPP1R1C, ANKRD50, SPSB1, ZDHHC7, C14orf39, TLE1, OMA1, ITGAV, CITED2, ARID1B, TBX3, NDFIP1, ZNF438, EPB41L1, IGF1R, CDH2, CDC27, MRPS22, SPDL1, MAP9, ARAP2, H2BC12, SBNO2, GNPNAT1, COQ2, FAM161A, IER3, HIVEP1, ZNF697, INSIG2, ZCCHC24, HNRNPF, ZEB1, SBNO1, SNAI2, FAHD2A, AP2S1, YY1, COPB1, NFKB1, COL6A2, TRIB1, ECT2, DACT1, EPB41L3, SACK1G, TLE3, SIRT1, SLC2A3, METTL22, PFKP, FAM174A, ARHGAP5, FSCN1, SERPINE1, GATB, RNF24, SARAF, MAP2K2, NANOGNB, LNX1, PKDCC, VANGL1, LEMD2, WASF2, UBASH3B, ERGIC2, TRIM32, NBPF9, IER5, RSRP1, AASDHPPT, PREP, NT5C2, PHLDA1, RAPH1, FRMD6, YWHAZ, KIAA1586, PRDX3, LRATD2, PREX1, PABPC1, MRPL46, KCTD7, RNF122, HERC4, METTL4, CD55, FRG1, NFAT5, SETD4, PTGFRN, HSPH1, KIAA1671, CSF1, ELL2, CCDC150, FIGN, HMOX1, MTCL1, SLC4A7, PPIE, UTP18, ZNF675, CWF19L2, PMEPA1, AP3S1, TPCN2, ZNF202, MYC, ABLIM3, GOT2, SMN2, ARL4A, CD46, SRSF3, ZNF445, MSRB3, CTSB, MAP1B, DUSP3, ID3, MED13L, ERMP1, VPS37C, SNX13, STX11, TRIM41, TM2D3, KLF7, ATF7IP2, ZBTB20, RTN4, ATP9B, EPHB4, RBBP8, GPR157, EML4, PLPP3, PRP4K, PRKCH, ARHGEF10L, YJU2B, NIPSNAP1, USP9X, DHCR7, PRRC2B, PARVG, DDR1, SMURF2, KHDRBS3, RC3H1, CREB1, MTBP, SIK1, ZNF518A, EP300, TIAM2, DCTD, GABBR1, ENAH, NTMT1, H2AZ2, TENT4A, PGS1, RAP2B, NDUFB4, MCM5, CTPS1, REST, TPPP, MPRIP, UBR5, UGCG, MICAL2, RHBDD2, ERRFI1, ERBIN, BAGE5, TEX19, SUCLG1, AKIRIN1, KLHL29, MTDH, PTK2, EMP1, ASB13, SNAP23, LRRC1, THEM4, RPL22L1, BCL3, CCN4, SSBP3, VPS13C, TOMM20, NDUFA9, RGS17, SOX17, GPR137B, CENPC, DGKE, RIPK1, SPATA7, NAB1, COMMD3-BMI1, CUL3, MIB1, SLC4A3, ALG14, ICE1, LIMD1, WSB1, TPTE, SUCO, RPL3, ATP9A, PTMA, PPP4R1, IMPA2, CHAC2, DKK3, NR1H2, SNX9, USP27X, PHLDB2, SLC38A10, FBXO28, LAPTM4A, ZNF184, GRB2, SOWAHC, SUB1, SYT14, PWWP2A, LRP6, CAV2, YTHDC1, GOPC, MSANTD4, ZNF706, NFIA, TNFAIP3, MTRF1, TXNIP, ZNG1B, SRD5A3, PDIA4, SDC3, RFC3, HMGA2, TPST2, JUN, EPC1, DGCR6, ELP1, RGS4, CHCHD4, GALNT15, GPD2, TRIQK, ASMTL, BIRC5, TJP1, ZNF736, SLC44A3, USP12, ENC1, MAX, WNT6, SRP9, GNPDA1, S100A11, LRRC37A, XTBD1, FAM111B, DNAJB6, MZT2B, DDX18, LIMK1, RAB6C, IL12A, ITPRID2, PPP2R3A, CDKN1A, JADE2, TMEM167A, SOCS3, SOX9, CHD7, PARP16, AADAT, HBS1L, USP53, ATP2A2, MSH2, AQR, SMAD3, CTTNBP2NL, PARK7, NEDD4, SAV1, CSNK1A1, ZNF592, HLA-E, IFI16, PSAT1, NTF3, ZFP36L1, SS18, TFG, TET2, MICU3, BMP2, ROS1, TBC1D22A, SRPX, COL5A1, C6orf62, GLI2, ASCC3, TMEM65, LACTB, SERTAD2, CDK17, HELZ, NOTCH2, MPHOSPH9, KCMF1, GADD45A, MRPL52, RGMA, HMGB2, TLN2, PVR, EZH2, FOS, PTCH1, EIF1, UBE2V2, SNX19, BEX3, DDX60L, TMEM41B, FGF8, ZNF41, TAF1B, FOXJ2, HRH1, ACAA2, RB1CC1, CCN1, ANGEL1, CUX1, ITM2C, ADCK1, ACO1, TSC22D2, POLR2J, PPP1R12A, NUDT10, MAPK1IP1L, PIK3R1, PTPRK, SMNDC1, ALDH1L1, HMGXB4, FBXW7, TUBGCP3, CCDC34, MYO10, BOD1, PLXNA1, KRABD4, CGGBP1, EIF4E2, FHL1, RNASE1, C7orf25, ERCC3, NBPF14, NAP1L1, ERGIC1, LAMB3, SLC25A33, F3
